Source: Rummagene, which extracts columns of genes from supplementary tables. Genes are given as human symbols even where the study used another organism, and not in the table's order.

Genes (6): GAPDH, GPX4, FTH1, ACSL4, RBPMS, SLC7A11
Column: iovs-66-5-26_s002.pdf-0-Antibody

Paper: PMC12110597
